Paper: PMC13703915
Gene lists read by software from the paper's tables and supplementary files (Rummagene). Names were converted to human gene symbols, whatever the organism studied; row order is not kept.

Column: ANIE-65-e3693802-s002.pdf-15-Z49
Genes (13): CA5A, CA2, CA12, CA7, CA13, CA6, CA10, CA8, CA9, CA4, CA1, CA11, CA3
